Paper: PMC10976794
Source: Rummagene, which extracts columns of genes from supplementary tables. Genes are given as human symbols even where the study used another organism, and not in the table's order.

Column: 12964_2024_1546_MOESM1_ESM.xlsx-BioMart-Human_gene_name; 12964_2024_1546_MOESM1_ESM.xlsx-BioMart-Human_gene_stable_ID
Genes (85): ADAM17 ADAM9 AGT AKT1 BANF1 BCL2L1 BMP7 CCN2 CFL1 CTNNB1 CYBB DLL1 DLL3 DUSP4 EMD F2R FHOD1 FHOD3 FOS FOXO3 GSS HES1 HES5 HEY1 JAG1 JAG2 JUN KEAP1 LATS1 LATS2 LMNA LMNB1 LMNB2 MAPK1 MAPK14 MAPK3 MAPK8 MOB1A MOB1B MRTFA MST1 MTOR MYH7 NFE2L2 NOTCH1 NOTCH3 NOTCH4 NPPA NPPB NUMB POSTN PSEN1 PSEN2 PTCH1 RAP2A RHOA SAV1 SHH SMAD2 SMAD3 SQSTM1 SRC SRF STK3 SUN1 SYNE1 SYNE2 TAOK1 TAOK2 TAOK3 TEAD1 TEAD2 TEAD3 TEAD4 TGFB1 TGFB2 TIMP3 TNNT2 TP53 VCL VEGFA WWTR1 YAP1 YY1 ZMPSTE24
